Gene lists read by software from the paper's tables and supplementary files (Rummagene). Names were converted to human gene symbols, whatever the organism studied; row order is not kept.

Genes (5): BMF TP53 BAK1 LIG1 BIK
Column: v1.xml-Table_2-Genes

Paper: PMC3271143
